Paper: PMC10048141
Gene lists read by software from the paper's tables and supplementary files (Rummagene). Names were converted to human gene symbols, whatever the organism studied; row order is not kept.

Column: genes-14-00699.nxml--Cross_No
Caption: testers is presented in Table 1, and the list of crosses is presented in **Table 2**  List of crosses developed by hybridizing parental genotypes in Line × Tester mating designC1C2C3C4C5C6C7C8C9C10C11C12C13C14C15C16C17C18C19C20
Genes (11): C2, C3, C6, C12orf57, C4A, C5, PLAC8, BBS9, SUPT20H, C7, C9
